Gene lists read by software from the paper's tables and supplementary files (Rummagene). Names were converted to human gene symbols, whatever the organism studied; row order is not kept.

Genes (80): ABCA1, ACP3, ADGRG1, AGPAT4, AHR, AKR1C3, ANKRD28, ANTXR2, ANXA1, ARHGEF40, ARMC2, ATP2B1, BCL2L11, BHLHE40, C1orf21, CASP5, CFAP45, CLC, COL10A1, CRIP1, CYTH4, DDIT4, DMXL2, DNAJB5, DUSP1, EFHC1, EREG, EXOC6, FAR2, FCRL6, FFAR2, FOS, GZMB, GZMH, HIPK1, IDS, IGSF6, IL5RA, IQGAP2, KCNJ2, KLF10, KLRD1, KLRF1, MAN1A1, MCL1, MCM8, MPP7, MS4A14, MTSS1, MYADM, NCAM1, NR4A2, PPP1R15A, PRF1, PTGS2, PTPRO, RAB11FIP1, RELL1, RFX2, RPGR, S100A10, SESN1, SH2D1B, SLC31A1, SLC31A2, ST3GAL6, STEAP4, TAGAP, TAGLN2, TAS2R40, TGFBR3, TIPARP, TKTL1, TLR1, TSC22D3, TSPAN2, UBE2J1, USP28, VIM, WDR49
Column: pgen.1005035.s004.xlsx-Sheet1-Unnamed_1
Caption: **S1 Table**  Differentially expressed genes of BP at Bonferroni corrected p<0.05 in the FHS cohort.(XLSX)  Click here for additional data file

Genes (217): ABCA1, ABHD3, ACAP1, ACSL1, ACSS2, ADAM8, ADAP2, ADGRE2, ADGRG1, AGO2, AHNAK, AKAP13, AKR1C3, ALPK1, ANKRD13A, ANTXR2, ANXA1, ANXA2R, APBB3, APH1A, APOBEC3G, ARHGAP15, ASGR2, ATP6V0B, AUTS2, B4GALT5, BCL2L1, BHLHE40, BIN3, BRI3BP, C16orf54, CACHD1, CASP1, CASP4, CASP8, CAT, CCND2, CCR3, CD247, CD44, CD46, CEACAM3, CEP164, CEP57, CERK, CFAP20, CKLF, CLC, CLK1, CNOT3, CREB1, CSK, CTTN, CYB5R4, CYTH4, DAB2, DDB1, DPYSL2, DUSP1, DUSP3, EDC4, EIF2AK1, EIF2B4, ELMOD3, EMP1, EPB42, ESD, ETS1, EXOC1, FAM53B, FBXL5, FFAR2, FGFBP2, FLAD1, FOS, GADD45B, GCA, GLG1, GLRX5, GMEB1, GNLY, GPATCH3, GRAMD1A, GTF2F1, GZMB, GZMH, HAVCR2, HCK, HERC4, HIPK2, HK3, HOMER3, HYCC2, IFNGR1, IFRD1, IL10RA, IL1B, IL2RB, IVNS1ABP, JAML, JMJD6, KCNJ2, KIR2DL1, LDLR, LDLRAD4, LIN7C, LMBR1L, LMNA, LMO2, LRRC8C, LRRFIP2, LRRK1, LTB, LY96, MAPK1, MAPRE2, MAPT, MCL1, MGST2, MS4A6A, MUS81, MXI1, MYADM, MYD88, N4BP2L2, NABP1, NAPEPLD, NFATC2IP, NKG7, NTSR2, OPRL1, OSBPL5, OXNAD1, P2RX4, PCNT, PDE4D, PDGFB, PDGFRB, PICK1, PIGB, PIK3CD, PMAIP1, PPP1CC, PPP1R15A, PRDM1, PRF1, PRMT5, PROK2, PRR3, PTAFR, PTGS2, RAB24, RASL10A, RCBTB2, RELL1, RGCC, RGL4, RNF10, RNF115, RNF135, RNF24, RTF1, RUNX3, RYBP, S100A10, S1PR5, SEMA4A, SH2D3C, SHANK2, SKAP2, SLC11A1, SLC12A9, SLC31A2, SMAD7, SMARCD3, SNRPA, SNX10, SORT1, SP3, SPAG1, SPRR1A, STAT4, STRAP, STX16, SUPT20H, SYT11, TAF7, TAGAP, TAGLN2, TANK, TBC1D2B, THOC5, TIGD7, TIMP2, TIPARP, TLR1, TMEM43, TMX4, TNFRSF21, TOR1AIP1, TPGS2, TPPP3, TRIM58, TSC22D1, TSPAN5, TUBB6, UCP2, VIM, VNN2, WSB1, XPC, ZBTB16, ZBTB2, ZFP36, ZNF496, ZRANB2, ZYG11B
Column: pgen.1005035.s006.xlsx-Sheet1-Unnamed_3
Caption: **S3**  BP differentially expressed genes at FDR<0.2 in the meta-analysis of all six cohorts.(XLSX)  Click here for additional data file

Genes (33): ADGRG1, AHNAK, ANTXR2, ANXA1, ARHGAP15, BHLHE40, CLC, DUSP1, FBXL5, FGFBP2, FOS, GLRX5, GNLY, GRAMD1A, GZMB, HAVCR2, IL2RB, KCNJ2, MCL1, MYADM, NABP1, NKG7, PIGB, PPP1R15A, PRF1, PTGS2, S100A10, SLC31A2, TAGAP, TAGLN2, TIPARP, TMEM43, VIM
Column: pgen.1005035.s005.xlsx-Sheet1-Unnamed_2
Caption: **S2 Table**  BP signature genes at Bonferroni corrected p<0.05 with cis/trans eQTLs.(XLSX)  Click here for additional data file

Genes (22): ANTXR2, ANXA1, ATXN2, AXDND1, BRAP, BST1, BTNL2, CBLN3, GGCX, GPC6, GZMB, HBS1L, HLA-B, HLA-C, IL2RB, ITK, KHNYN, NAA25, NFATC4, PTPN11, SH2B3, TRAFD1
Column: pgen.1005035.s005.xlsx-Sheet1-Unnamed_10
Caption: **S2 Table**  BP signature genes at Bonferroni corrected p<0.05 with cis/trans eQTLs.(XLSX)  Click here for additional data file

Genes (200): ABCA1, ABHD3, ACAP1, ACSL1, ACSS2, ADAM8, ADGRE2, ADGRG1, AGO2, AHNAK, AKAP13, AKR1C3, ALPK1, ANTXR2, ANXA1, ANXA2R, APBB3, APH1A, APOBEC3G, ARHGAP15, ASGR2, ATP6V0B, AUTS2, B4GALT5, BCL2L1, BHLHE40, BIN3, BRI3BP, C16orf54, CACHD1, CASP1, CASP4, CASP8, CAT, CCND2, CCR3, CD247, CD44, CD46, CEACAM3, CEP164, CEP57, CERK, CFAP20, CKLF, CLC, CNOT3, CREB1, CSK, CTTN, CYB5R4, CYTH4, DAB2, DDB1, DPYSL2, DUSP1, DUSP3, EDC4, EIF2AK1, EIF2B4, ELMOD3, EMP1, EPB42, ESD, ETS1, EXOC1, FAM53B, FBXL5, FFAR2, FGFBP2, FLAD1, GADD45B, GCA, GLG1, GLRX5, GMEB1, GNLY, GPATCH3, GRAMD1A, GTF2F1, GZMB, GZMH, HAVCR2, HCK, HERC4, HIPK2, HK3, HOMER3, HYCC2, IFNGR1, IFRD1, IL10RA, IL1B, IL2RB, IVNS1ABP, JAML, JMJD6, KCNJ2, KIR2DL1, LDLR, LDLRAD4, LIN7C, LMBR1L, LMNA, LMO2, LRRC8C, LRRFIP2, LRRK1, LTB, LY96, MAPK1, MAPRE2, MAPT, MCL1, MGST2, MS4A6A, MUS81, MXI1, MYADM, N4BP2L2, NABP1, NFATC2IP, NKG7, OPRL1, OSBPL5, OXNAD1, P2RX4, PCNT, PDE4D, PDGFB, PICK1, PIGB, PIK3CD, PMAIP1, PPP1CC, PPP1R15A, PRF1, PRMT5, PROK2, PRR3, PTAFR, PTGS2, RAB24, RASL10A, RGCC, RGL4, RNF10, RNF115, RNF135, RNF24, RTF1, RUNX3, RYBP, S100A10, S1PR5, SH2D3C, SHANK2, SKAP2, SLC11A1, SLC12A9, SLC31A2, SMAD7, SMARCD3, SNRPA, SNX10, SORT1, SP3, SPAG1, STAT4, STX16, SUPT20H, SYT11, TAF7, TAGAP, TAGLN2, TANK, TBC1D2B, THOC5, TIGD7, TIMP2, TIPARP, TLR1, TMEM43, TMX4, TOR1AIP1, TPGS2, TPPP3, TRIM58, TSC22D1, TSPAN5, TUBB6, UCP2, VIM, VNN2, WSB1, XPC, ZBTB16, ZBTB2, ZNF496, ZYG11B
Column: pgen.1005035.s008.xlsx-Sheet1-Unnamed_3
Caption: S3–**S5 Table**  BP signature genes at FDR<0.2 with cis eQTLs in ICBP GWAS.(XLSX)  Click here for additional data file

Paper: PMC4365001
